Paper: PMC12495081
Gene lists read by software from the paper's tables and supplementary files (Rummagene). Names were converted to human gene symbols, whatever the organism studied; row order is not kept.

Column: mmc1.docx-4-Univariate_Analysis
Genes (32): KIF2C SFRP1 UBE2T RRM2 MDM2 CDC20 MAPT FOXA1 ANLN MMP11 BCL2 ORC6 MIA MYC NUF2 PGR FOXC1 BAG1 BLVRA MLPH MKI67 MELK CCNE1 BIRC5 UBE2C CENPF SLC39A6 NAT1 ESR1 NDC80 CCNB1 GPR160

Column: mmc1.docx-4-Multivariable_Analysis
Genes (32): KRT14 ACTR3B EXO1 MYBL2 CCNB1 UBE2T CCNE1 MYC GRB7 PGR SLC39A6 KRT17 KRT5 ESR1 FGFR4 PHGDH MAPT EGFR RRM2 BCL2 TYMS MMP11 CDH3 CXXC5 CEP55 FOXA1 CDC6 CDC20 ORC6 KIF2C ERBB2 PTTG1
